Paper: PMC11885822
Source: Rummagene, which extracts columns of genes from supplementary tables. Genes are given as human symbols even where the study used another organism, and not in the table's order.

Column: 41467_2025_57357_MOESM1_ESM.pdf-3-Unnamed_0
Genes (17): CUX1, E2F1, E2F4, EP300, FLI1, HMBOX1, IRF1, IRF4, MYB, SPI1, SPIB, STAT1, STAT3, STAT6, TBP, TF, ZEB1
